Gene lists read by software from the paper's tables and supplementary files (Rummagene). Names were converted to human gene symbols, whatever the organism studied; row order is not kept.

Genes (285): GNAI3, ARPC5L, NEDD4, AP2A2, ZDHHC20, RAB9A, GHDC, PHLDA2, SLC27A2, LAMTOR2, RPL22L1, DAGLB, UBAC2, PNP, ABCG2, UBQLN1, GNAS, ABHD17B, AP1G1, GDE1, B4GALT1, RPN2, APOO, TMEM106B, ERLEC1, ACTN1, RNH1, TMED5, ARPC4, TMEM214, TMPO, TGFBR1, TRIM27, ATP6AP1, WLS, RAB2A, ATP1B3, EMD, STX8, RAB1A, SDCBP, EPHX1, TPM4, LMAN2, TMBIM1, ATP2C1, RTN4, TCIRG1, FAM20B, RAB5C, GNAI2, AP1B1, B3GAT3, MAGT1, NIPSNAP2, SLC3A2, SLC12A9, CCDC47, ATP2A2, ATP11C, AP1M1, PLEKHH3, TMX2, STT3B, VAMP7, SYNPO, ARF4, TMOD3, SCAMP1, SEC23A, BRI3BP, LAMTOR3, FYN, CORO1C, PNKD, PIGQ, CPNE5, SPNS1, SYNGR2, CUL1, GALNT2, LNPEP, ARPC1B, ERP44, SNRPE, STAT3, DHCR24, EMC2, NCBP1, TMX1, HMOX1, GALNT7, DSG2, ALDH3A2, ARPC2, GPRC5C, RETSAT, LRRFIP2, EMC1, MYOF, PON2, LMAN2L, FLOT2, AGTRAP, PI4K2A, ATP6V1A, FLOT1, MLEC, SCARB2, ECEL1, CAPZA1, ATP6V0A1, RAB14, SLC7A5, GABARAPL2, UBB, RRAS, CD55, PIGG, CDC50A, CLTB, SNRNP40, MYH10, GNB4, ESYT2, TPM1, NEDD4L, IGF2R, HGSNAT, GCN1, ERGIC1, STOM, CLN3, SPRING1, SEL1L, RAB6A, RNF13, CS, DNAJB12, SLC1A5, LAMP2, SRPRB, RAB1B, STT3A, TSG101, SYVN1, GRAMD1A, CDKAL1, SPCS2, LIMA1, NCSTN, ATP11A, ESYT1, PGRMC1, SPG21, ACP2, ITPRIPL2, LAMTOR1, ASPH, RER1, STX7, MYL9, RAB4A, CLPTM1, TMEM184C, HACD3, RAP2B, UGGT1, APMAP, EMC7, ATP6V1E1, ACTR2, CCDC32, NDUFA9, SPCS3, RALA, SMARCA4, ITGB1, ARL8B, SCARB1, NUFIP2, TMCO1, MAP1LC3B2, SLC30A7, BUB3, SSR1, CLCN7, GPX8, SLC2A1, CLPTM1L, THEM6, RAB20, ABCB6, CKAP4, MPDU1, WBP2, ATP1A1, CPT1A, L1CAM, DERL2, PIP4P1, CD44, MFSD12, SLC35F6, SLC16A1, TPCN2, VTI1B, SCAMP3, SDF2L1, AGO2, ATP6V1B2, POR, ATP6V0A4, STK11IP, SIGMAR1, SEC22B, MYO1B, RBM8A, SLC16A3, ATP6V0A2, DDOST, VAMP8, SELENOT, HLA-A, ATP6V0C, HDAC2, TMEM192, CLTA, PSMC3, LY6K, CLCC1, SNRPA1, TMED9, AUP1, ARL8A, DNAJB14, ATP6V1G1, MCAM, RAB32, TRAM1, TBL2, RAB12, ALPP, PPP1CB, RBBP4, MBOAT7, DNAJC16, RAB34, AMFR, COX6C, RAB22A, PARP16, ACTR3, CSNK2A1, NPC1, CYP51A1, GPRC5A, ATAD3A, PGRMC2, CD70, ATP1B1, RAB18, ATP6V0D1, ECPAS, CYB5R3, DNAJC5, TM7SF3, ERLIN2, AP2M1, ATP7B, PLD1, STX12, TPCN1, BACE2, SLC49A4, SLC39A1, MYO1C, BSG, STARD3, HLA-C, FAF2, SLC38A2, ABLIM1, RAB7A, STEAP4
Column: 41467_2020_19032_MOESM4_ESM.xlsx-MS_NPC1-3HA_IP-Gene_ID
Caption: – the three components of the mammalian MC1 complex (Fig. 5a and Supplementary Data **2**)  Supplementary Data 2

Genes (101): EGR3, PIK3C3, ITPKA, AP2M1, AAGAB, VPS41, UBR2, FIG4, GNPTAB, LYSET, CABLES1, LDLR, COPG1, WDR7, BLOC1S2, NSDHL, SFPQ, COG4, ATP6V0D1, ANKFY1, VAC14, COG5, ADAM28, VMA21, FHIP2B, RER1, DERL1, COG3, DNM2, TGFBRAP1, ATP6V1H, CHP1, STMN4, COG7, COG8, CCZ1, VPS11, NPRL3, ATP2A2, ATP6V1D, ATP6V1F, VMA12, NPC1, VPS8, RAB5C, AP2S1, ATP6V1G1, ATP6V1A, CCZ1B, VPS53, ATP6AP2, PSAP, SLC33A1, VPS54, VPS52, C19orf25, GALNT11, HGS, SLC35A1, HSP90B1, RABEP1, ATP6V1B2, ATP6V0E1, BECN1, RAB7A, INSIG1, VPS45, ATP6AP1, SLC18A1, NBAS, SREBF1, CLU, RBSN, FCHO2, USP8, COPB2, VPS16, RABGEF1, EXOC5, VPS39, COPB1, AMDHD2, NUGGC, VMA22, PNOC, VPS18, CABP2, PIK3R4, ARF1, EXOC7, RMC1, GNPTG, ARF4, TRIM35, NPC2, VPS33A, PTAR1, UVRAG, FZD3, PTPN23, EHD1
Column: 41467_2020_19032_MOESM3_ESM.xlsx-List_of_hits-Gene_ID
Caption: a, b Creation of a HMGCS**1**  Supplementary Data 1

Genes (946): CMAS, ZNF365, ZNF397, ALG3, FIG4, ASPNAT, WDR91, AP5S1, BHLHE22, BBS9, ATP2B2, TNPO2, TSC2, GDPD2, VMA22, USP28, ASPDH, SEC16A, AK1, RNF169, CALHM1, ABCA6, CDKN1A, ROCK2, RFC1, RGS10, HGS, ZNF530, DNAJC13, FCHSD1, RRP1B, C5orf63, ZIC5, OSMR, STC1, KRTAP9-6, DRC1, NSD1, NEK1, ERMP1, LRRC10B, MOK, MYH4, THSD7A, ASXL2, ST18, ARL5B, OR13C8, GARIN1B, PICALM, SCYL1, NACA, RABGEF1, INPP5E, NUDT18, IL22RA2, HGD, SIRPA, COPB1, CLCN5, B9D2, RPL3L, SLC35A1, ACAT2, INTS6L, FLYWCH1, EDNRA, SMOC2, NLRC3, PSME3IP1, CPXM1, AANAT, IL23A, CCDC8, MRPL18, SPATA21, SFPQ, FBN1, OXCT2, RNASE3, SLC5A10, LANCL2, MRGPRD, NOS1, NAPG, AKR7L, SLC31A2, FOXN3, LGALS7B, KIF17, RUNX2, TRHDE, COPB2, SLC52A3, CCAR2, SWSAP1, LYST, CASKIN1, HMGCR, PDSS1, CAMSAP2, BAP1, DLAT, ESRRA, OSER1, NCLN, ZNF532, AREL1, SNX30, BECN1, GPATCH3, LDHAL6A, VPS13A, ZNF579, GZMA, PARPBP, RAB7A, FZD3, SLAMF9, TAAR1, TRAF2, NPC1, CCDC32, HEMK1, RASA4B, ZNF768, DNASE1L2, DBR1, STAM, COG1, SOX18, ZNF576, P2RY6, ATP6V1D, GGTLC1, PPP1R3C, SFTPA2, MYH11, LRRN3, HMGB3, ARMCX4, PRSS27, RMC1, TERB2, UBE2R2, BCKDHA, CLPP, MRGPRF, VMA12, CABYR, IGDCC3, FHIP2B, C1GALT1, LRRC28, ACAA1, HSPG2, DPYD, WRN, C11orf87, MLXIPL, DUSP4, SLC47A2, E4F1, MT1H, ARL8B, PADI1, VMA21, ERMAP, LOXL3, CEMP1, PALLD, MAP1A, FAM170A, DRG2, SYCE2, RAB5A, KCNK7, NBAS, S1PR5, COPG1, SYTL3, EXOC7, ZFYVE26, TRPM4, ARF1, SEC11A, R3HCC1L, HK2, USE1, GNPDA2, RBSN, UNC119B, XPR1, PNMA5, GXYLT1, BPNT1, GARIN3, CCDC40, OTC, LOXL2, LIN37, HPS6, ZNF157, C1orf141, KREMEN2, SLC7A9, OGDH, FDFT1, PIKFYVE, PRSS35, TMED10, ZNF470, HSP90B1, ACTL6B, EMCN, HINT1, PLTP, TBC1D20, PLK5, TMEM52, ADORA2B, BCKDK, ZNF208, ATP6V1G1, PNMA2, SPATS2, C2CD5, C6orf47, VAC14, IZUMO1, AASS, LBH, FOXB2, PCDHGA1, CCNJL, MEIS2, SOWAHA, FGF22, FBXO16, GNPTAB, CDC20B, PRM1, CH25H, GJD4, TTPA, TTC7B, SYT16, UTP14A, POF1B, PROZ, HR, CELSR2, R3HCC1, XPOT, JTB, DOC2B, HTR1F, MRPL44, LSG1, SLC39A7, NNAT, S100P, PIM2, MASP2, CST6, CHP1, CCAR1, ATP2A2, TSPAN3, AP1G2, SPIN1, ATL1, MFSD2B, KIAA1958, ST8SIA2, CHRNA4, PDE8B, ASB7, CHRNA2, H2BC5, KRTAP3-3, ISOC2, CANT1, TMPRSS11A, NYAP1, NSDHL, ACCS, KRTAP1-4, CHST10, BAK1, AMOTL1, LRP8, CT55, RIOK2, PFKL, ITFG1, ATP6AP2, ATP1B2, LYSET, BMP1, ZUP1, TNIP3, CWF19L2, ATP23, MPI, TAS2R31, RCBTB2, CLEC16A, CCM2L, ATMIN, KCNH3, CRELD2, TMEM67, MTMR9, TP53I3, ARID1A, ZFAND2B, TCFL5, ANKH, NAA60, IFNA14, STK26, CGA, HTT, CCZ1B, ZMYND12, TERF2, OR2G3, CABP4, EMC6, PRAMEF26, ZFYVE21, WDR75, FNDC3A, COG3, SORBS3, THBD, CHPF2, NXPE4, PTGS1, CLVS2, AMN1, KEAP1, RIT2, SIPA1L3, SDC3, DTX1, EHD4, DNAJC25, OR10J4, ZNF852, RABEP1, CYP24A1, MTMR1, MROH8, HSD17B7, ACSM4, WDPCP, ATP6V1F, RBM48, PTPN23, PIWIL2, KCTD5, OR2L2, PIK3C3, PAX2, ATP6V1A, KRT83, SLC44A5, PHYHIP, KRT7, PAEP, NAGPA, SCARA5, PTEN, CEP126, PCP2, TMPRSS2, TNNT1, EPOR, TMEM45A, SLC33A1, MIXL1, SLC39A14, TNFRSF10B, SARAF, C16orf96, FGF17, PROSER3, SLC51B, ANKRD24, IFT54, DCBLD1, VWC2L, CTXN2, KPNB1, SENP8, HSD17B2, AGAP3, SLC38A8, PTK2B, TRIM35, UBFD1, PSAP, TNFRSF10D, CLN8, SPG11, HNRNPR, PURG, FAM9B, HLA-DQB1, TNRC6B, EHD1, COG7, MSI2, TENT5B, KIF5C, CSTPP1, ADAM7, AP2A1, AMDHD2, F11, TCEAL9, FOXE1, LIMD2, ANKFY1, CLDN6, KIF23, GPR26, DENND6B, ZC3H10, IGF2, PIK3R4, GPR15, MFSD1, ZNF235, CLCN7, NLRP1, CDKN2A, TM4SF20, GNPTG, PIM1, REEP4, RBM18, CD74, ZNF512, ENTPD4, SLC24A3, SP140, CD9, TTC12, DCLRE1A, ATP6V0E1, KLRG2, VPS8, LYRM1, PAQR9, MYSM1, LRTM1, STRA8, VPS36, BCL2L15, AP2S1, ARMC12, LGI3, KCND1, PIPOX, PIGP, ZNF44, THSD4, UBR5, ZNF682, YOD1, OR52A5, DPM3, SLC26A8, C1GALT1C1, TRIP11, PDE7A, APEX1, CMIP, CLEC1A, DCUN1D1, GJC2, TMPRSS11D, DPF3, MAN2C1, MAEA, PAPOLG, ASPN, KANK3, GUCA1A, TGM6, USP9Y, MMUT, CABLES1, NFATC2, CCDC27, FGF6, GINS1, ZNF205, KANSL1, SLC22A4, AP3D1, ZNF491, AAGAB, SERINC3, ZNF281, SLC25A53, EMC4, SLC25A35, DGCR8, PRKAR1A, EPHA3, ATP9B, HROB, PFKFB1, ATP6V0D1, LRRC37B, DCTN2, NUGGC, TRIM45, ADH1C, ZNF540, STUB1, MAGI3, IL10RB, SELENOI, XPO7, UBA5, BIRC6, POU2AF2, ADRB3, UBAP1, OR10G7, RAB2A, AQR, SPSB1, PIBF1, KCNC2, GJA8, PNOC, EIF3K, NRBP1, TMPRSS5, KCNE4, ZC3H12C, SLC10A2, ERN2, LIG3, LYPD6, PRDX2, IL4, FGF20, EXOC5, TMEM45B, ZRANB2, CYP2U1, MAGEB2, USP35, GALNT11, TVP23A, STARD13, BLMH, ANGPTL7, FRMD5, NINJ2, IFT52, METTL2B, LRWD1, CARD16, BZW2, EFCAB7, UBE2J1, FBH1, FHL3, SCGB1C1, NR0B1, PBX3, SCARF1, GPS2, MFSD11, MTMR3, CYP3A4, C1orf116, RIOK3, HCAR3, NKX3-1, BAZ1A, TNFRSF8, BMP3, TNFRSF10C, TMEM87B, NRTN, GRXCR1, SCN11A, DDI1, LY6K, AP2A2, TACR3, CABP2, MTMR6, MYO1H, PELI1, GABRG2, CAPN6, GPALPP1, CDYL, ARHGAP11B, DHX57, MAST2, EGR3, RASGEF1A, SLC1A1, C17orf107, PTTG1IP, PLAG1, C8orf58, PTAR1, DNAJA3, SLC13A3, C19orf25, PEBP4, GNAI3, PBX4, CCZ1, ARHGEF17, CP, C16orf78, OTUD5, COG5, PRAP1, TBCK, KCNJ12, DNAJB13, QRICH1, PIAS1, REXO4, EMC8, SPTAN1, DMTN, ACTG2, CSE1L, CEP162, SNX5, BNIP3L, LPL, MYCT1, STK40, ZNF783, LRRC41, G6PC1, SREBF1, RAB31, ANKRD11, PES1, LRPPRC, CTDNEP1, HACD3, IGSF5, SLC18A1, RCBTB1, JMJD7, PML, MGMT, CLYBL, OR1A2, OR52H1, HDX, RER1, SCYL3, SSR3, SEC62, AP5Z1, PSME1, C4orf51, FTSJ1, CARNMT1, ITPKA, DNM2, UMOD, VPS41, USP8, SNN, INSIG1, MAST3, BIN3, ANO10, BLOC1S2, ALKBH8, ZNF136, MIDEAS, EPHA7, CAMK2B, FBXL7, ENO4, NLN, EVL, PDXDC1, GDI2, RINT1, RBBP8NL, MNMIP1, SLC41A2, CDC20, CDH9, TRPC1, ZNF629, SLC25A37, B3GALNT2, ZNF423, MTNR1A, RNF175, IQCJ, NT5DC2, GPR17, NFKB1, SATL1, KANSL3, TGFBRAP1, CCDC9B, SCUBE1, VPS18, IL15RA, CYP46A1, PRRG4, NPRL3, PER1, EMC2, FBXW7, GOSR1, ADK, BTK, COG8, CTDSPL2, MORC2, KCNK2, OR5P2, ATP7B, SMIM10, UBIAD1, E2F7, TMLHE, SLC19A1, UBE2T, SFTPC, VPS54, GPR27, ACSM1, SURF4, LDLR, UVRAG, FKBP11, CALHM6, AMPD1, PSMG4, MMP1, MAP3K7, MGAT5B, SGMS1, THUMPD1, ZNF503, KCTD9, SPNS1, SNAP29, SOX14, APOBR, FCHO2, ADH1B, LPCAT3, VPS45, NEFM, NRBP2, NHLH2, CCDC183, TFRC, TDRKH, GLB1L2, PTGER4, GNRH1, ATP6V0B, RBM10, DDA1, METTL24, DCUN1D5, SP8, KMT2C, DNAAF2, NT5M, MORN4, VPS39, OR10X1, RNPEP, VPS52, TP53TG3, MAP7, ARMC10, DMXL1, PMP22, SMARCB1, IZUMO4, MFSD8, JRKL, OR52R1, KIFC1, SPAG5, TEX15, LSS, BNC1, HCN4, ABCA1, AP2M1, SPART, WARS1, CDH24, VPS11, PEX1, NADSYN1, EMC3, VPS16, MYL4, SH2D3C, NPC2, ALDH3A2, SNTB1, CHSY1, UBR2, PDE4A, ABCA3, CUZD1, ANKRD44, MTMR4, GLYR1, TIMM22, ATP6AP1, MPND, CTSB, SPSB3, RAB3GAP2, DMWD, WNT8B, DPYSL2, ESCO2, SHMT2, FAN1, ACBD6, ZBTB11, VPS51, CALHM5, ARF4, RPS15A, DUSP10, EXOC8, LMTK2, OTOA, MOS, COL4A3, KRTAP23-1, DERL1, ADAM28, ZMYM4, KCTD12, FKBPL, DPM1, CCDC25, LDOC1, ACSM5, NLRP6, ABCC2, ZC3H13, STMN4, RPL13, UBE2E3, MYBBP1A, PIP4P1, NSRP1, MBTPS1, GRM1, DNTTIP2, DAGLA, KLF11, CHMP7, UBA3, ANPEP, PPP3CC, WDR7, TCERG1, VPS53, TDRD1, NOPCHAP1, ZNHIT1, PBK, ATP6V1H, ADGRL4, FBXO6, ATP11C, CEP85L, PPDPF, TMPRSS11F, HECW2, DEPDC1, ATP6V1B2, CLU, LNPEP, CFAP418, PTRHD1, EXPH5, DNASE1, GABRG3, INAVA, ULK4, ZNF490, MDH1B, ZDHHC4, INSYN1, NKX6-3, CD180, MAP2K5, DOK2, MESD, TNFRSF12A, NPFFR2, GRIN2D, FGD5, UBE2A, CHRM2, USP32, CCDC93, YIPF5, PPP3R2, MAP1LC3B, SSTR2, FZD6, KCNJ13, ARMS2, ZSWIM3, PFKM, ZNF311, SH3RF3, PTCHD3, TNFRSF10A, PPP1R13B, CFP, COG4, KIF21B, NAXE
Column: 41467_2020_19032_MOESM3_ESM.xlsx-Analysis_targeted_screen-Gene_ID; 41467_2020_19032_MOESM3_ESM.xlsx-sgRNA_counts_targeted-Gene_ID; 41467_2020_19032_MOESM3_ESM.xlsx-sgRNA_sequences_top100_libr-Gene_ID
Caption: a, b Creation of a HMGCS**1**  Supplementary Data 1

Paper: PMC7642327
